Paper: PMC9553531
Source: Rummagene, which extracts columns of genes from supplementary tables. Genes are given as human symbols even where the study used another organism, and not in the table's order.

Column: JO2022-7973726.nxml--Gene
Caption: sites was predicted. Results suggested pathogenicity in all (at least 2 out of 3) (**Table 4**)  Further genetic pathogenicity analysis of 12 children with IHH (excluding benign or likely benign variants)CHD7NDNFFGFR1c.1369A>GFGF8PROKR2
Genes (5): FGF8, NDNF, FGFR1, CHD7, PROKR2
